Source: Rummagene, which extracts columns of genes from supplementary tables. Genes are given as human symbols even where the study used another organism, and not in the table's order.

Genes (108): PAX8, EPHB4, NUP214, NTRK1, ERCC1, ERBB3, TAF1L, RECQL4, PBRM1, KMT2C, PLEKHG5, MN1, IRF4, PKHD1, GRM8, PIK3CG, STK36, TNK2, ATM, BUB1B, PTPRT, ATR, IGF2R, BRAF, LRP1B, MYC, BIRC3, CDK12, FGFR3, NOTCH4, KAT6B, MYCL, GATA2, CREBBP, MPL, RNASEL, LTF, SETD2, MEN1, BCL9, LCK, GNAS, ERCC3, PRKDC, CDC73, JAK1, WRN, TRIM33, ETV1, RPS6KA2, FOXP4, AMER1, KAT6A, NSD1, TET1, TLR4, DCC, CSMD3, PER1, PTEN, NIN, CCND1, SMO, MAGI1, RAF1, FANCF, CRBN, FN1, ABL2, AR, SAMD9, PIK3R1, FLT3, NUP98, CRTC1, FLT4, TP53, IRS2, GDNF, FGFR4, MYH9, CDK4, KNL1, HOOK3, CYP2D6, SBDS, AURKB, EP300, AFF3, RET, ERCC4, TSC1, SYNE1, PMS1, TRRAP, FGFR1, ALK, CHEK2, SF3B1, IGF1R, GNA11, NOTCH1, AURKC, FANCA, TGFBR2, MYD88, CDH11, PTPRD
Column: s1_table_rrac022.xlsx-Sheet1-gene
Caption: Project supported by the Ministry of Education, Culture, Sports and Technology (Fig. S1 and **Table S1**)  Click here for additional data file

Paper: PMC9303586
